Paper: PMC7145962
Gene lists read by software from the paper's tables and supplementary files (Rummagene). Names were converted to human gene symbols, whatever the organism studied; row order is not kept.

Column: fneur-11-00233.nxml--Gene
Caption: RPS27A, and ATP5C1were not only major pathogenic genes of MCI, but also bridge genes (**Table 1**)  Bridge genes in major pathogenic genes of MCI and AD (The common bridge genes are shown in bold)SNRPD2RPS3AS100A8SNRPGLSM3RPS27AATP5C1PFDN5TXNPSMA4DNAJA1ANXA1
Genes (12): PSMA4, ATP5F1C, SNRPD2, DNAJA1, ANXA1, S100A8, RPS27A, SNRPG, TXN, RPS3A, PFDN5, LSM3

Column: Table_1.XLSX-Table_S1-Table_S1_DEG1_between_MCI_and_control
Caption: normal samples, of which eight were upregulated and 197 were down-regulated in MCI (DEG1, **Table S1**)  Click here for additional data file
Genes (149): RPL39, VPS29, RPS3A, HBM, TMEM126B, PSMC2, SS18L2, RPL36AL, ASNSD1, S100P, RPL35, FCER1A, METAP2, TMBIM4, MRPS18C, LAMTOR3, RPS25, SNRPG, UQCRH, SF3B6, TPT1, RPL26, NDUFS5, RPL30, ATP5PB, NSA2, POLR3GL, ANAPC13, MYL6, NDUFB3, WASHC3, KLRB1, TMCO1, ERH, MRPS22, RPS20, GZMA, RPL5, ATP6V1D, B2M, UQCRQ, RPL21, RPL17, CASP1, CD52, PCMTD1, RPS24, TBCA, DPM1, EIF3E, COMMD3, COMMD6, ARGLU1, CMTM2, COX17, RPL35A, LSM1, HSP90AA1, GMFG, SARNP, PGGHG, PFDN5, ATP5PO, AP1S2, HSPE1, ZMAT2, TMA7, TMEM123, PCNP, CD3D, MDH1, RPS17, CEBPZ, COXFA4, RPL31, RPS29, PSMA6, DBI, RPL7, DNAJA1, TNFSF10, COX7B, RPL9, REEP5, LSM3, ARL6IP5, SSB, TXNDC17, NDUFA1, ATP6V1E1, NDUFS4, COPS5, TXN, SEC11A, PPA1, SLC4A1, RPL4, DEK, RPL23, HINT1, CAPZA2, H2AZ1, ARPC3, GTF2B, MRPL51, RPS27A, CLC, TAX1BP1, RGS18, VBP1, MRPL22, RPL27, RPS15A, TOMM7, RPL11, S100A12, ANXA1, PSMA4, MRPL33, RBX1, TMEM126A, SNRPD2, GLRX, ENY2, ATP5PF, SLC35A1, PCMT1, LY96, COX7C, RWDD1, CALM2, LEPROTL1, RPL24, ATP5F1C, SOD1, YPEL5, SRP14, CWC15, ATP6V1G1, COX7A2, RPS27L, RPS27, PSMB1, NDUFB2, S100A8, CHMP5, RPS18, RPA3, LDHB

Column: Table_1.XLSX-Table_S2-Table_S2_DEG2_between_AD_and_control
Caption: normal samples, of which eight were upregulated and 197 were down-regulated in MCI (DEG1, **Table S1**)  Click here for additional data file
Genes (258): APBB1IP, CLC, ELF4, FAM53C, RPS17, NOTCH1, FLOT1, LPAR2, PPM1M, CAPN1, PPM1F, LASP1, ARHGAP4, TBC1D10C, EP300, PITPNM1, IFNGR2, ITGAL, CCNI, RPL21, STAT2, MICAL1, TAP1, ZNF148, PSMA4, NDE1, XPO6, UBA7, ATP5PO, ARHGAP9, MYH9, SRRM2, RYBP, MRPL51, FCER1A, CEBPB, CFLAR, PACSIN2, PGAP6, LILRB3, DENND3, MKNK2, LPP, ELAPOR1, SCO2, CEBPD, BEST1, ATP6AP1, IFI44L, TBXAS1, FPR1, TOMM7, MX1, HSPA1B, HCLS1, TMA7, CSRNP1, RAB40C, NDUFA1, CORO7, AKR1D1, RPL31, NXF1, CST3, GNS, ATP5PF, KLRB1, MBD6, MNT, C5AR1, MAP3K11, CCND3, HFE, UQCRQ, TIMP1, INTS3, SELL, CARD8, TUBA1B, LSM3, DPEP2, WASHC1, SNTB2, TNFRSF14, SARNP, CLCN7, CSF3R, SNRPG, PFDN5, EFHD2, SMAP2, SLC44A2, HELZ, CMTM2, TMEM121B, ITGAM, VCAN, LYN, CXCR2, ABTB1, ITGA5, ICAM3, POLR2A, SLC12A9, RPL7, CTSS, LRCH4, TPP1, SEC61A1, BSG, DYSF, RXRA, FCN1, PADI4, RPL23, YJU2B, OSCAR, SLC9A1, RPS27, SNRNP70, SGSM2, EIF3E, PNPLA6, DNAJA1, FCGRT, CUEDC1, RPS24, SLC66A2, ZYG11B, PGGHG, SBF1, HELZ2, RPL36AL, NDUFB3, IRF9, STXBP2, TNFRSF1A, WDR6, SSH2, COXFA4, TKT, RPL26, SELPLG, RPS27A, RPS3A, CUX1, ITPK1, TYK2, RHOQ, NPEPL1, HLA-B, TLR5, ZNF787, ANXA1, CAPN15, TSEN34, ZSWIM8, PPP1R18, RHOG, FGD3, SLC7A7, IGF2R, TLN1, ADAM8, VCL, FOLR3, MYO1F, NUCB1, NBEAL2, CYTH4, HINT1, LMF2, BRI3, PLCB2, CKAP4, PFKFB4, SNRPD2, MTCH1, S100A8, SLC15A4, RNF24, DUSP1, TXN, PSD4, EIF2AK2, CFP, TRIM25, CTSD, INPPL1, WAS, SEMA4A, TRIM21, EPN1, HK3, DBI, FLOT2, IQSEC1, SNX27, COMMD6, SLC45A4, NFKBIA, PIK3CD, MSN, SLC16A3, ANPEP, PLOD1, KLHDC8B, CD93, ATG16L2, SORL1, PGD, RPL39, CST7, MAST3, AKAP17A, ACTN4, PI3, NDUFS5, SLC25A37, CSF1R, PCBP2, SLC75A1, CD14, LDHB, RPS25, PPBP, DGKQ, TBCA, CRISPLD2, MMP9, ENY2, HSPA1A, ITGB7, TUBA1C, RPL11, COX7C, NCSTN, FPR2, HSPA6, MYO1G, ITGB2, SHKBP1, TENT5A, TSPAN32, SEMA4D, ACTN1, PILRA, FES, GRN, ZNF324, PGLYRP1, PHKA2, SH3BGRL3, RPL17, ARHGAP1, STAT6, ARID3A, JUND

Column: Table_1.XLSX-Table_S3-Table_S3_DEG3_between_MCI_and_AD
Caption: normal samples, of which eight were upregulated and 197 were down-regulated in MCI (DEG1, **Table S1**)  Click here for additional data file
Genes (62): HINT1, SSR1, GOLGA8B, ZMPSTE24, CHCHD2, RPL35, RPLP0, CLIC1, AP1S2, DUSP1, PTEN, NUP214, SEMA3E, BTAF1, RHOQ, TPT1, RGS18, TRIM22, IFNGR2, OXR1, TMEM123, VMP1, BRI3, HLA-DRB5, SH3BGRL, CPNE3, IFNGR1, SFT2D1, ATP6V1A, PROK2, FKBP5, PELI1, ARGLU1, STX11, YPEL5, PCNP, SUZ12, IL18RAP, FOLR3, CPD, LY96, ZNF69, TMED5, S100P, EFR3A, TMEM183A, CD52, MMP9, RAB10, CBFB, TRAM1, GCA, MYD88, COXFA4, CD55, LDHA, AMY1C, SMG1, COX7A2, BAZ2B, CAPZA2, FHIP2A

Column: Table_1.XLSX-Table_S6-Table_S6_crosstalk_gene
Caption: normal samples, of which eight were upregulated and 197 were down-regulated in MCI (DEG1, **Table S1**)  Click here for additional data file
Genes (83): COX7C, MSRB3, RUFY2, ATP5F1C, SNRPG, TAC1, ACHE, SORBS1, LAMTOR3, PCDH11X, BRCA1, PCSK1, MAPK8, RPL26, ATP2C1, SLC6A3, DBI, RPS24, DPM1, EIF4E, CACNB2, PARG, NOS3, LRP8, DNMT3B, CHMP5, VCAM1, REST, ATP7B, SNCB, TMA7, COX7A2, SORBS2, ANXA1, IL1A, VLDLR, UQCRQ, TMCO1, PSMA4, DNAJA1, ECE2, MAPK10, RPL17, RPS17, SNX25, SARNP, SERPINI1, DIO2, NDUFB3, CAV2, LEPR, CEBPZ, ATP6V1G1, KLK10, CLU, PSMA6, FGA, SIRT5, FRMD6, ATP5PO, VEGFA, RPL31, ENY2, MAPT, PFDN5, COMMD6, NDUFS4, GABRG2, RPL11, NCKAP1, TXNDC17, RPL39, HFE, TOMM7, RPS27A, NDUFS5, PRKN, COXFA4, BACE1, S100A8, RPS27, HINT1, LSM3

Column: Table_1.XLSX-Table_S7-Table_S7_bridge_gene
Caption: normal samples, of which eight were upregulated and 197 were down-regulated in MCI (DEG1, **Table S1**)  Click here for additional data file
Genes (94): PARG, MSRB3, FRMD6, DNMT3B, CAV2, SARNP, PRKN, ECE2, TXN, VEGFA, LY96, EIF4E, LSM3, SERPINI1, BRCA1, IL1A, SNX25, SNRPG, SORBS1, REST, DPM1, CACNB2, SNRPD2, DBI, MAPK8, NCKAP1, ATP5F1C, PFDN5, RPS27A, ATP5PO, RPL39, PSMA4, SIRT5, SNCB, PCDH11X, HFE, RPS17, FGA, ANXA1, RPL26, HINT1, MAPT, RUFY2, NDUFB3, COMMD6, RPS3A, TMA7, ENY2, LDHB, DIO2, RPS27, TXNDC17, TOMM7, PCSK1, RPL31, GABRG2, RPL17, SORBS2, CLU, ATP7B, VLDLR, CD52, SLC6A3, KLK10, COX7A2, LAMTOR3, RPS24, RPL7, DNAJA1, FCER1A, ATP6V1G1, COXFA4, KLRB1, LEPR, PSMA6, ACHE, ATP2C1, NDUFS4, CHMP5, TMCO1, COX7C, RPL21, TAC1, NOS3, CEBPZ, S100A8, RPL11, NDUFS5, LRP8, BACE1, UQCRQ, VCAM1, RPL23, MAPK10
